Paper: PMC7272464
Source: Rummagene, which extracts columns of genes from supplementary tables. Genes are given as human symbols even where the study used another organism, and not in the table's order.

Column: 12276_2020_433_MOESM1_ESM.docx-2-gene
Caption: oligo contains one biotin molecule on its 5′ end, followed by a SMART PCR primer**1**  Supplementary data
Genes (201): ACTB ACTG1 AHSP ALAS2 ALDOA ANP32E ANXA1 ANXA2 ANXA5 APRT ARAP1 ATF4 ATF7IP2 ATP5F1A ATP5F1B ATP5F1E ATP5MC3 BEX4 BLVRB BRK1 BZW2 CACYBP CALM2 CCDC12 CCNB1 CCT6A CDK1 CKS2 CLIC1 CLU CNN1 COA4 COX7C CREM CTSH CYBA CYCS DDIT4 DDX21 DDX39A DNPH1 EEF1E1 EEF2 EGR1 EIF3I EIF3J EIF3M EIF4EBP1 ENO1 EPRS1 EXOSC3 FADS1 FAM178B FARSA FBL FBXO5 FDPS FTL GAPDH GDF15 GLUL GNL3 GPI GTF3A GYPB H1-2 H1-3 H1-4 H2AZ1 H4C3 HBA1 HBA2 HBG1 HBG2 HBZ HMBS HMGN5 HMMR HNRNPDL HSP90AA1 HSP90AB1 HSPA5 HSPA9 HSPD1 HSPE1 ID1 IDH1 IFI16 ITM2A JPT1 LDHA LDHB LGALS1 LGALS3 LRRC75A LYAR MDH2 MRPL14 MRPL22 MRPL41 MRPL42 MT-CO3 MT-ND4 MTHFD2 MYL6 NDUFA5 NDUFAB1 NDUFAF4 NDUFB1 NHP2 NME1 NMU NOL7 NOP58 NPM1 NPM3 NQO1 NUCLEOLIN PAICS PARK7 PDIA6 PKM PLAUR POMP PPA2 PRDX1 PRDX2 PRMT1 PSAT1 PSMG1 PTMA RANBP1 RBM3 RHOC RPL11 RPL12 RPL13A RPL23 RPL3 RPL30 RPL31 RPL35A RPL36 RPL37 RPL37A RPLP0 RPLP1 RPLP2 RPS14 RPS18 RPS19 RPS21 RPS25 RPS5 RPS6 RPS8 S100A10 S100A6 SCD SDF2L1 SERBP1 SHMT2 SLC25A37 SLC25A5 SLIRP SMIM14 SNRPA1 SNRPB SNRPG SNU13 SPCS1 SRSF7 STOML2 TAF9 TCEAL8 TCEAL9 TFAM TIMM13 TIMM17A TIMP1 TMEM147 TMSB10 TMSB4X TOP2A TPI1 TSEN15 TUBA1B TUBA1C TUBB TUFM TXNDC17 UBE2I UCHL5 UQCRB UROD UTP11 VDAC1 VIM VPS25 YWHAB ZNF225
